Source: Rummagene, which extracts columns of genes from supplementary tables. Genes are given as human symbols even where the study used another organism, and not in the table's order.

Genes (6): DEPTOR FOXM1 MDM4 SMAD2 SNAI1 TP53
Column: v1.xml-Table_1-Target

Paper: PMC6226034
